Gene lists read by software from the paper's tables and supplementary files (Rummagene). Names were converted to human gene symbols, whatever the organism studied; row order is not kept.

Genes (5): TLR3, TLR4, TLR7, TLR8, TLR9
Column: fphar-09-00878.nxml--Target
Caption: Table **1**  Ongoing clinical study of TLRs agonists in cancer treatment as adjuvantTLR3TLR4TLR7TLR7/8TLR 7/8TLR8TLR9

Paper: PMC6088210
